Gene lists read by software from the paper's tables and supplementary files (Rummagene). Names were converted to human gene symbols, whatever the organism studied; row order is not kept.

Genes (8): BBS9 C12orf57 C2 C3 C4A CKLF NUCLEOLIN POLR3G
Column: ja4c01964_si_001.pdf-5-C11

Genes (7): C2 C3 C4A C5 C6 C7 PLAC8
Column: ja4c01964_si_001.pdf-8-C2

Genes (5): C12orf57 C3 C4A C6 C7
Column: ja4c01964_si_001.pdf-11-C2

Genes (6): CKLF CNOT11 MIEN1 POLR3E POLR3F POLR3G
Column: ja4c01964_si_001.pdf-11-C31

Paper: PMC11027143
